Paper: PMC9578598
Gene lists read by software from the paper's tables and supplementary files (Rummagene). Names were converted to human gene symbols, whatever the organism studied; row order is not kept.

Column: pone.0275671.s010.docx-0-Protein
Caption: Submitted filename: Response to reviewers.docx  Click here for additional data file
Genes (9): DAG1, IGSF10, LRP8, MFSD6, MUC1, MUC13, MUC17, MUC5AC, NID1

Column: pone.0275671.s003.xlsx-Sheet1-Unnamed_1
Caption: in the small intestine and colon (Fig 4C, S4 Fig in S1 File and **S3 Table**)  Binding sites upstream of the MUC3A gene transcription start site for transcription factors enriched in intestinal epithelial cells.(XLSX)  Click here for additional data file
Genes (6): ELF3, HNF4A, HNF4G, KLF4, STAT3, XBP1
